Paper: PMC11597265
Source: Rummagene, which extracts columns of genes from supplementary tables. Genes are given as human symbols even where the study used another organism, and not in the table's order.

Column: molecules-29-05391.nxml-Table_1-Step_of_Melanogenesis_Regulation
Genes (9): DTNBP1, EDNRB, GPR143, LYST, MC1R, MITF, PMEL, SOX10, TYRP1
